Source: Rummagene, which extracts columns of genes from supplementary tables. Genes are given as human symbols even where the study used another organism, and not in the table's order.

Genes (18): CEP55, GTSE1, NCAPG, TRIP13, MYBL2, RRM2, MCM2, POLQ, AURKA, KIFC1, CDKN3, MELK, CCNB2, PRC1, ESPL1, TIMELESS, CCNE2, LMNB1
Column: oncotarget-01-175.nxml--Symbol
Caption: that POLQ is included in both the GGI [25], and the '76- gene' signature [**1**]  Overlap between the Genomic Grade Index (GGI) signature [25] and transcripts co- or inversely associated with POLQ in seed-clustering of 1015 breast cancer samplesTranscripts co-expressed with POLQAURKACCNB2CCNE2CDKN3CEP55ESPL1GTSE1KIFC1LMNB1MCM2MELKMYBL2NCAPGPOLQPRC1RRM2TIMELESSTRIP13Transcripts whose expression is inversely associated with POLQ expressionCX3CR

Paper: PMC2917771
